Paper: PMC11573988
Gene lists read by software from the paper's tables and supplementary files (Rummagene). Names were converted to human gene symbols, whatever the organism studied; row order is not kept.

Column: 41467_2024_53781_MOESM1_ESM.pdf-7-Unnamed_0
Genes (11): CD82 CRYBG1 DENND2B IL24 KLF6 MMP11 RECK SDCBP ST13 ST14 ST7

Column: 41467_2024_53781_MOESM1_ESM.pdf-8-Unnamed_0
Genes (6): CD82 CRYBG1 DENND2B MMP11 SDCBP ST7

Column: 41467_2024_53781_MOESM1_ESM.pdf-9-Unnamed_0
Genes (7): CADM1 IL24 KLF6 RECK ST13 ST14 ST18

Column: 41467_2024_53781_MOESM2_ESM.pdf-39-ST2
Genes (10): CD82 CRYBG1 DENND2B IL24 KLF6 MMP11 RECK ST13 ST14 ST7

Column: 41467_2024_53781_MOESM2_ESM.pdf-40-Unnamed_0
Genes (10): CD82 CRYBG1 DENND2B KLF6 MMP11 RECK SDCBP ST13 ST14 ST7
